Source: Rummagene, which extracts columns of genes from supplementary tables. Genes are given as human symbols even where the study used another organism, and not in the table's order.

Genes (10): OR11H12 OR11H2 OR4K1 OR4K2 OR4K5 OR4M1 OR4N2 OR4Q3 POTEG POTEM
Column: ADVS-8-2001978-s004.xlsx-CNV-amps-14q11_2
Caption: q < 0.25 revealed 14 focal amplifications and 28 focal deletions (Figure S2, Table **S4**)  Supporting Table 4  Click here for additional data file

Genes (11): ECT2 EIF5A2 FNDC3B GHSR NCEH1 PLD1 SLC2A2 SPATA16 TMEM212 TNFSF10 TNIK
Column: ADVS-8-2001978-s004.xlsx-CNV-amps-3q26_31
Caption: q < 0.25 revealed 14 focal amplifications and 28 focal deletions (Figure S2, Table **S4**)  Supporting Table 4  Click here for additional data file

Genes (10): C6orf15 CCHCR1 CDSN HLA-C MUC21 MUC22 POU5F1 PSORS1C1 PSORS1C2 TCF19
Column: ADVS-8-2001978-s004.xlsx-CNV-amps-6p21_33
Caption: q < 0.25 revealed 14 focal amplifications and 28 focal deletions (Figure S2, Table **S4**)  Supporting Table 4  Click here for additional data file

Genes (39): ACP7 CLC DLL3 DYRK1B EID2 EID2B FBL FBXO17 FBXO27 FCGBP GMFG IFNL1 IFNL2 IFNL3 LEUTX LGALS13 LGALS14 LGALS16 LRFN1 MED29 MRPS12 NCCRP1 NFKBIB PAF1 PAK4 PLEKHG2 PSMC4 RPS16 SAMD4B SARS2 SELENOV SIRT2 SUPT5H SYCN TIMM50 ZFP36 ZNF546 ZNF780A ZNF780B
Column: ADVS-8-2001978-s004.xlsx-CNV-amps-19q13_2
Caption: q < 0.25 revealed 14 focal amplifications and 28 focal deletions (Figure S2, Table **S4**)  Supporting Table 4  Click here for additional data file

Genes (1649): A3GALT2 AAAS AACS AASDH ABCA1 ABCA13 ABCA3 ABCB1 ABCB6 ABCC6 ABCC8 ABCC9 ABCD1 ABCD3 ABCF2 ABCF3 ABCG1 ABL2 ACACA ACACB ACBD6 ACCSL ACE2 ACOX3 ACP1 ACTB ADAM20 ADAM32 ADAMTS14 ADAMTS2 ADAMTSL2 ADCY9 ADGRE2 ADGRL4 ADGRV1 ADH6 ADORA2A AEBP2 AFDN AFF2 AFF3 AFM AGAP5 AGAP6 AGL AGPAT2 AGRN AGTPBP1 AHDC1 AHI1 AHNAK AIFM2 AJM1 AJUBA AKAP1 AKAP3 AKAP6 AKAP8L AKNA AKR1A1 ALAS2 ALDH16A1 ALDH3A2 ALDH9A1 ALK ALKBH6 ALPK1 ALPK3 ALPP AMDHD2 AMER1 AMY2A ANK1 ANKDD1B ANKHD1 ANKRD11 ANKRD18B ANKRD24 ANKRD30B ANKRD34C ANKRD36 ANKRD50 ANKRD62 ANKRD65 ANO3 ANO6 ANTXR1 ANTXRL ANXA2 AOC3 AP1M2 AP3D1 APBA1 APBB1 APEH APOF APOL3 APP AR ARAF ARAP1 ARHGAP17 ARHGAP23 ARHGAP27 ARHGAP33 ARHGAP45 ARHGAP5 ARHGAP8 ARHGEF1 ARHGEF10 ARHGEF12 ARHGEF33 ARID1A ARID1B ARID4B ARL6IP4 ARMC5 ASB18 ASB2 ASCC3 ASH1L ASPM ASTL ATAD3A ATAD3B ATF7IP ATF7IP2 ATG2A ATOSA ATOSB ATP10B ATP10D ATP1A2 ATP1A3 ATP2A1 ATP2A3 ATP6V1A ATP9A ATR ATRIP ATXN2L AURKC AXDND1 AXL AZU1 B3GALNT2 B4GALNT4 BABAM1 BARHL2 BASP1 BAZ2A BCAN BCAR1 BCAS1 BCAS4 BCKDK BCL11B BCL2L1 BCL9L BCR BDP1 BEND2 BEND3 BHLHE22 BHLHE23 BICRA BIRC5 BLTP1 BLTP2 BMP10 BMP2K BMP7 BMS1 BNC2 BOD1L1 BRCA2 BRINP3 BRWD3 BTAF1 BTN3A1 C10orf71 C18orf54 C20orf202 C2CD3 C4BPA C6orf118 C6orf132 CA5A CABIN1 CACHD1 CACNA1D CACNA2D1 CADM3 CAMK2B CAMTA1 CANX CAPN15 CAPRIN1 CASP2 CASP7 CBL CBLB CC2D1B CCAR1 CCDC112 CCDC120 CCDC13 CCDC136 CCDC148 CCDC149 CCDC177 CCDC39 CCDC40 CCDC66 CCDC88C CCHCR1 CCNE1 CCNF CCNH CCNT1 CCR7 CCSAP CD6 CDC14B CDC42BPA CDC42BPB CDC42BPG CDC73 CDH10 CDH20 CDH23 CDK10 CDK11A CDK16 CDON CEACAM5 CELA3A CELSR3 CENPL CENPN CEP126 CEP162 CEP170B CEP55 CEP95 CERS3 CERS6 CFAP206 CFAP58 CFAP61 CFP CGN CHAF1A CHD2 CHD3 CHD4 CHD5 CHD6 CHD8 CHL1 CHMP1A CHRM1 CHST2 CHTF18 CIAO3 CIC CILK1 CILP CLCA4 CLCN5 CLEC16A CLEC4G CLIP3 CLK3 CLPS CLPTM1L CLSTN1 CLSTN2 CNGA3 CNNM2 CNTN1 COG4 COIL COL15A1 COL17A1 COL18A1 COL22A1 COL4A1 COL4A2 COL4A6 COL5A3 COL6A2 COL6A5 COLGALT1 COMTD1 COPS3 COQ3 CPAMD8 CPD CPNE8 CPSF1 CPVL CR2 CRACDL CRACR2B CREG1 CRNKL1 CROCC CRTAC1 CSF2RA CSMD2 CSTPP1 CTC1 CTCF CTCFL CTRC CTTNBP2NL CUL1 CUL7 CUX2 CXADR CYP39A1 CYP4A11 CYP4A22 CYP4F3 CYP7A1 CYP7B1 CYP8B1 CYTH4 CYTIP DAB2IP DAPK1 DBNL DBR1 DBX2 DCAF12L1 DCAF4L2 DCAF8 DCC DCHS1 DCLK2 DCLRE1C DDN DDR2 DDX11 DDX17 DDX19B DDX54 DDX60 DEF8 DENND2A DENND2C DENND4C DEPDC5 DERL2 DGLUCY DHRS12 DHTKD1 DHX15 DICER1 DIP2A DIP2C DLC1 DLG1 DLGAP2 DLL1 DMD DNA2 DNAAF3 DNAAF9 DNAH2 DNAH3 DNAH7 DNAH9 DNAJB4 DNAJC13 DNER DNM2 DOCK2 DOCK3 DOCK4 DOCK6 DRC8 DRD5 DROSHA DRP2 DSCAML1 DSG1 DSP DSPP DTHD1 DUOXA1 DUSP4 DYNC1H1 DYNC1I1 DYNC2I1 E4F1 ECT2 EDA EDN2 EDNRB EEF2K EEIG2 EFCAB5 EFNB1 EHF EHMT1 EIF2D EIF3I EIF4A2 EIF4E EIF4ENIF1 EIF4G1 EIF5A ELAPOR2 ELP4 EMILIN1 EMILIN2 EML2 EML6 ENGASE ENO3 EPB41L5 EPHA3 EPHA5 EPHB3 EPHB6 EPHX2 ERBB3 ERC2 ERCC6 ERG ERV3-1 ESCO1 EVC EVL EVX2 EXOC3 EXOC4 EXOC6B EXOSC1 EYA4 EZH1 EZR F5 F7 F8 FAM107B FAM117B FAM161B FAM184B FAM194C FAM20C FAM3A FAM43A FAM47C FAM53A FAM91A1 FANCA FANCD2 FARP1 FASN FASTKD1 FASTKD3 FAT1 FAT4 FBLIM1 FBLN1 FBN2 FBRS FBXL7 FBXO10 FBXO15 FBXO28 FBXO41 FBXW2 FCHSD2 FCRL3 FECH FEM1B FGD5 FGFR4 FHIP2B FIBCD1 FILIP1 FILIP1L FKBPL FLG FLII FLNB FLNC FLRT3 FLVCR1 FMN1 FMN2 FMNL1 FMR1 FNIP1 FOSL2 FOXD4L1 FOXD4L3 FOXG1 FOXJ3 FOXL2NB FOXN1 FOXP3 FRG2C FRMD4A FRMD5 FRMD8 FRMPD1 FRMPD2 FRMPD3 FRMPD4 FRYL FSHR FSIP2 FUT5 FXYD5 FZR1 GABRG3 GALNT6 GANAB GAPVD1 GAREM2 GAS6 GATAD2A GATC GBF1 GBP6 GCC2 GCNT2 GDF10 GDPD3 GFM1 GGT7 GIGYF2 GJA3 GLCE GLT1D1 GLYATL3 GNAT1 GOLGA2 GOLGA6A GOLGA8H GOLGA8J GOLGA8M GOLGB1 GON4L GP1BA GP6 GPC4 GPD2 GPI GPM6A GPR107 GPR173 GPR179 GPR63 GPT GRAMD4 GREB1 GRHL2 GRIA3 GRID1 GRID2 GRID2IP GRIN2B GRM3 GRM7 GSK3A GSPT1 GSX1 GUSB H2AC20 H2BW2 H3C13 HACD4 HAPLN1 HBS1L HCFC1 HCN3 HDAC11 HDAC6 HDGFL1 HDLBP HEATR1 HEATR5B HEPH HERC1 HERC2 HHIPL1 HIF3A HIP1R HK2 HLA-A HM13 HMBS HMCN1 HNF4G HNRNPM HPD HSF1 HSPA4 HSPBAP1 HTRA2 ICAM4 ICE1 IDO2 IFNGR1 IGF2R IGFN1 IGHMBP2 IL12RB1 IL5RA ILF3 INF2 INPP4B INPP5B INSYN2B INTS1 INTS15 IQSEC3 IREB2 IRF1 IRF2BPL IRF3 IRF8 IRS1 ISLR2 ITCH ITGA7 ITGAD ITGAE ITGAV ITIH2 ITIH6 ITPKB ITPKC ITSN1 JAG1 JAKMIP1 JARID2 JCAD JPT1 JUNB JUND KAT7 KATNB1 KCNH2 KCNH3 KCNH8 KCNK13 KCNMA1 KCNN4 KCNQ2 KCNRG KCNT1 KCTD13 KCTD3 KDM4C KDM5B KDR KHSRP KIAA1217 KIAA1328 KIDINS220 KIF19 KIF24 KIF26A KIF2B KIF3B KIF6 KIR3DL1 KIRREL2 KLF6 KLHL12 KLHL29 KLHL4 KLHL40 KLHL5 KMT2B KMT2D KMT5A KNDC1 KNL1 KNTC1 KPNA7 KRAS KRT10 KRT13 KRT15 KRT17 KRT20 KRT74 KRT79 KRTAP10-11 KRTAP4-4 KYAT1 L1TD1 L3MBTL2 LAMA3 LAMA5 LAMB4 LAPTM5 LARP1B LAS1L LCAT LCE1A LCK LCP2 LCT LDB3 LEMD3 LENG9 LGALS14 LGR5 LGR6 LHCGR LHX4 LILRB2 LIMA1 LINGO2 LMNA LNPEP LPCAT4 LPP LRBA LRFN5 LRG1 LRIG1 LRP1 LRP1B LRRC14B LRRC24 LRRC31 LRRC37A3 LRRC49 LRRC73 LRRC75B LRRIQ1 LRRK1 LRRK2 LRRTM3 LRRTM4 LTA4H LTBP1 LUC7L2 LVRN LY6D LY9 LYPLA1 LZTS2 MACF1 MADD MAG MAGEA8 MAGEB1 MAGIX MAGT1 MALRD1 MAP2 MAP2K4 MAP3K1 MAP3K10 MAP3K12 MAP3K13 MAP4K1 MAPK1 MAPK10 MARK2 MARK3 MASP2 MAST2 MAST4 MATR3 MBD6 MBP MBTPS2 MCAM MCF2L MCM3AP MCOLN2 ME2 MED12 MED13 MED13L MED25 MEGF8 MEP1A MERTK MET METRNL METTL3 MFHAS1 MIA3 MIB1 MIB2 MICA MICAL2 MICAL3 MICALL1 MID2 MIDN MIER2 MIGA2 MIOS MIPOL1 MLX MLXIPL MMAB MMP1 MMRN1 MMRN2 MN1 MOCOS MON1A MPRIP MRI1 MRPS18B MRPS5 MS4A1 MS4A6A MST1R MTBP MTCH1 MTERF3 MTG2 MTMR1 MTMR6 MTMR8 MTMR9 MTNAP1 MTO1 MTPAP MTX3 MUC16 MUC2 MUC21 MUC5B MX1 MXRA5 MYBPC3 MYCBP2 MYD88 MYF6 MYG1 MYH1 MYH10 MYH4 MYH6 MYH7 MYH8 MYO10 MYO15A MYO16 MYO18A MYO18B MYO5C MYO7A MYO9B MYOF MYPN NAALADL1 NACAD NANOGNB NAPA NAT2 NAV2 NBAS NBEA NBPF12 NBPF15 NBPF3 NBPF9 NCAN NCK2 NCKAP1L NCKAP5L NCOA1 NCOA3 NCOA6 NCOR2 NDC80 NDOR1 NEB NEGR1 NEK4 NEK7 NELL1 NEXMIF NFATC1 NFE2L1 NFXL1 NHSL2 NISCH NLGN2 NLRP2 NLRP4 NMD3 NOD2 NOL4L NOL6 NOL9 NOS2 NOTCH3 NPAP1 NPC1L1 NPEPPS NPIPA5 NPIPB5 NPTX2 NR1I2 NR2F1 NRP2 NRSN2 NRXN2 NRXN3 NSUN4 NTM NTMT2 NTN5 NTSR2 NUCLEOLIN NUGGC NUP35 NUP58 NUTM2F NWD1 NXPE3 OBSCN OCRL OCSTAMP OGDHL OGT ONECUT2 OPALIN OR11H12 OR2T34 OR4A15 OR4D10 OR4F15 OR4K13 OR56A4 OR5M1 OR5V1 OSBPL11 OSBPL2 OSMR OSTC OTOF OTX1 OXA1L P2RX1 P2RX2 P4HB PAAF1 PABPC3 PACS2 PAMR1 PAPPA2 PARD3 PARD6A PARP14 PARP9 PARVA PARVG PASD1 PASK PATJ PAWR PBRM1 PCCB PCDH10 PCDH17 PCDH19 PCDH7 PCDH8 PCDHA10 PCDHA12 PCDHA3 PCDHA6 PCDHA8 PCDHB11 PCDHB14 PCDHB15 PCDHB2 PCDHB4 PCDHGA10 PCDHGA2 PCIF1 PCNT PCNX3 PCSK1 PCSK5 PDC PDCD11 PDCD7 PDE11A PDE4C PDE8A PDGFC PDLIM7 PDZRN3 PEG3 PELI2 PELP1 PEX5L PEX6 PFKFB2 PFKM PGAP6 PGBD5 PGGHG PHACTR3 PHAF1 PHC2 PHF10 PHF20 PHF8 PHLDB2 PIBF1 PIDD1 PIGQ PIK3C2A PIK3C2G PIK3CA PIK3R5 PIN1 PINX1 PIP5K1A PITPNM1 PIWIL1 PKD1 PKDREJ PKHD1 PKP2 PLA2G4F PLAAT5 PLB1 PLCB1 PLCB2 PLCD1 PLCE1 PLCG1 PLCH1 PLCZ1 PLD1 PLEC PLEKHA4 PLEKHA6 PLEKHF1 PLEKHG3 PLEKHG5 PLEKHH2 PLPPR2 PLXNB1 PLXNB2 PLXND1 PMEPA1 PNKD PNPLA6 POC5 POGZ POLD1 POLE POLG POLL POLQ POLR2A POLR2B POLR3E POM121 POMGNT2 POTEC POTEE POTEF POU6F2 PPAN-P2RY11 PPARD PPEF1 PPFIA3 PPM1M PPP1R10 PPP1R13B PPP1R7 PPP1R9A PPP4R1 PRAMEF17 PRDM7 PRDM8 PRELP PREPL PRICKLE3 PRKAG1 PRKCSH PRKCZ PRKD2 PRMT1 PRMT2IP PRMT7 PRNP PROCA1 PROS1 PROSER1 PRP4K PRPF40A PRPF8 PRPS1L1 PRR11 PRR23B PRRC2A PRSS38 PSAP PSG1 PSMB2 PSMD1 PSORS1C2 PTCH2 PTF1A PTGFRN PTGS2 PTK2 PTPN23 PTPN3 PTPN9 PTPRD PTPRK PTPRN2 PTPRU PTTG2 PWWP2A PXDN PXDNL QPCTL QRICH2 R3HDM1 RAB11FIP1 RAB11FIP2 RAB44 RACGAP1 RAD18 RAD9A RADIL RAPH1 RASAL2 RASGRF2 RB1CC1 RBAK RBFOX3 RBM25 RBM34 RBM38 RBM39 RBM42 RBM6 RBMXL2 RBMXL3 RC3H2 RCVRN RDX RECQL5 RELN REPS1 RERE REXO1 RFX7 RGL2 RGL3 RGPD4 RHNO1 RIMS2 RIOK1 RLF RMC1 RMDN3 RNASE9 RNF103 RNF113A RNF145 RNF157 RNF20 RNF208 RNF213 RNF215 RNMT RNPEPL1 ROBO2 RP1L1 RPA1 RPGR RPS2 RPS6KA5 RPTOR RRM2 RSF1 RSPO1 RTEL1 RTF1 RTL1 RTL4 RTL9 RTTN RUNX1 RUSC2 RUVBL2 RYR2 S100PBP SACK1B SACK1D SAG SALL3 SAMD14 SAMD15 SAMD9L SAMSN1 SAP130 SASH1 SATB1 SBF1 SBK1 SBK2 SBNO1 SCAF11 SCAMP3 SCN10A SCN2A SCN3A SCN4A SCN8A SCNN1G SCTR SDAD1 SEC13 SEC16A SEC23B SEC24C SEC31A SEC62 SECISBP2L SEL1L3 SELP SEMA4C SEMA6D SEMA7A SERPINA5 SERPINE3 SETBP1 SETD1B SETX SF3B1 SFI1 SFSWAP SFTPD SGSM1 SH2D3C SHANK1 SHANK2 SHKBP1 SHPRH SHROOM2 SHROOM3 SHTN1 SIGLEC11 SIGLEC7 SIGLEC9 SIPA1L1 SIRT7 SKIC3 SLC10A4 SLC12A1 SLC12A7 SLC12A9 SLC15A4 SLC16A4 SLC19A1 SLC1A1 SLC1A5 SLC24A2 SLC25A13 SLC25A24 SLC26A8 SLC27A5 SLC34A2 SLC35G5 SLC37A2 SLC38A9 SLC45A3 SLC4A9 SLC7A4 SLC9A7 SLC9A9 SLC9D1 SLCO1B1 SLCO1B3 SLCO4A1 SLCO5A1 SLIT1 SLITRK5 SLU7 SMARCC1 SMC1B SMC5 SMC6 SMG1 SMTN SNRPN SNX22 SOCS3 SON SOX14 SOX8 SP4 SPAG1 SPAG17 SPATA17 SPATA31A3 SPATA31F1 SPDYE5 SPEG SPEN SPG11 SPICE1 SPMIP9 SPOPL SPPL2C SPRYD3 SPTA1 SPTAN1 SPTBN2 SPTBN4 SRCAP SREBF2 SREK1 SRMS SRPRA SS18 SSRP1 SSTR4 SSX5 ST14 ST6GAL2 ST6GALNAC2 STAG1 STAG2 STAM STARD8 STARD9 STAT1 STAU2 STEAP4 STIP1 STK11 STK24 STK25 STK3 STOX1 STRA6 SULT2B1 SUN3 SUPT20HL2 SUPT6H SUSD5 SUV39H2 SWT1 SYN3 SYNE2 SYNPO SYNPO2L SYP SYT16 SYT3 SZT2 TADA2B TADA3 TAF10 TAF4 TAF5 TAF8 TANC2 TANGO6 TARDBP TASOR2 TBC1D25 TBC1D9B TBL1XR1 TBX2 TBX22 TBX3 TCEAL7 TCERG1 TCF20 TCHH TDRD1 TDRD12 TDRD6 TDRD7 TEAD4 TECTA TENM2 TENM4 TEP1 TERT TESPA1 TET1 TEX10 TF TGFBR2 TGFBR3 TGFBRAP1 TGM3 THAP12 THAP4 THBS1 THSD7A TIAM2 TIGD7 TIMELESS TIMM44 TIPRL TK1 TLCD3A TLE2 TM7SF3 TM9SF4 TMCO4 TMEM151B TMEM165 TMEM43 TMPRSS4 TMPRSS9 TMTC1 TNC TNFRSF10B TNFRSF19 TNFRSF1B TNR TNRC18 TNS1 TNS4 TNXB TOP3B TOP6BL TOR1AIP2 TP53BP1 TP53BP2 TP53RK TPH1 TPM3 TRABD2B TRAF7 TRANK1 TRAP1 TRIM14 TRIM33 TRIM37 TRIM39-RPP21 TRIM46 TRIM58 TRIM63 TRIM7 TRIM71 TRIO TRIOBP TRIP12 TRMT1 TRPC3 TRPC4AP TRPM3 TRRAP TSNAXIP1 TSSK1B TST TTBK2 TTC17 TTC23 TTC28 TTC29 TTC7A TTC7B TTF1 TTLL3 TTLL4 TUBB1 TUBB4B TUBB6 TUBG2 TUBGCP2 TUBGCP6 TULP2 TULP3 TUT1 TUT7 TVP23A TYRO3 U2AF1 U2SURP UBA2 UBA6 UBE2J2 UBE2L3 UBE4B UBN1 UBR2 UBR3 UBR5 UBXN10 UFL1 UGCG UGGT1 ULBP2 UMOD UNC13A UNC13C UNC13D UNC45A UNC80 UQCC4 URB1 UROC1 USH2A USP13 USP17L2 USP17L7 USP24 USP33 USP36 USP38 USP4 USP48 USP53 USP9X USPL1 UTP14A VAV1 VAV2 VAX2 VEPH1 VIM VPS13B VPS13C VPS13D VPS33A VPS72 VRK3 VSIG4 VTN VWA1 WASHC1 WDHD1 WDR17 WDR75 WDR81 WDR90 WIPF2 WIZ WNK3 WWP1 XAB2 XIAP XIRP1 XKR7 XPOT XYLT2 YAP1 YLPM1 YWHAB ZAR1 ZBTB16 ZBTB7B ZC3H10 ZC3H11A ZC3H4 ZC3H6 ZDHHC14 ZDHHC24 ZDHHC3 ZEB2 ZFAND4 ZFC3H1 ZFHX4 ZFP69 ZFX ZIM2 ZIM3 ZMIZ2 ZMYM1 ZMYM4 ZMYND11 ZNF106 ZNF132 ZNF142 ZNF165 ZNF175 ZNF181 ZNF189 ZNF212 ZNF217 ZNF223 ZNF226 ZNF227 ZNF236 ZNF264 ZNF267 ZNF268 ZNF283 ZNF316 ZNF318 ZNF331 ZNF343 ZNF367 ZNF382 ZNF395 ZNF460 ZNF470 ZNF485 ZNF521 ZNF526 ZNF534 ZNF544 ZNF568 ZNF587B ZNF610 ZNF627 ZNF652 ZNF669 ZNF682 ZNF701 ZNF783 ZNF786 ZNF827 ZNF835 ZNF836 ZNF862 ZNF875 ZNF91 ZNHIT3 ZNRF3 ZP3 ZPR1 ZSCAN30 ZSCAN5B ZSWIM1 ZSWIM5 ZSWIM8 ZSWIM9 ZXDA ZXDC ZZZ3
Column: ADVS-8-2001978-s008.xlsx-sheet1-Gene
Caption: was sufficient to achieve good segregation of NACT‐sensitive and resistant patients (Figure 2C; Table **S6**)  Supporting Table 6  Click here for additional data file

Paper: PMC8132153 (part 3 of 3)
